Paper: PMC8258418
Source: Rummagene, which extracts columns of genes from supplementary tables. Genes are given as human symbols even where the study used another organism, and not in the table's order.

Column: fgene-12-675686.nxml--Genes
Genes (30): ADA ALKBH2 ALKBH3 APEX1 APEX2 DCLRE1C DDB1 EME1 ERCC6 ERCC8 EXO1 FANCA FEN1 HUS1 MBD4 MGMT MLH3 MPG MRE11 NEIL1 NHEJ1 OGG1 PARP1 PMS1 PNKP POLD1 POLE RAD1 RAD50 XRCC6
